Gene lists read by software from the paper's tables and supplementary files (Rummagene). Names were converted to human gene symbols, whatever the organism studied; row order is not kept.

Genes (5): APP, NANOGP8, SCN10A, SCN11A, SCN8A
Column: v1.xml-TABLE_1-SINo

Paper: PMC13747931
